Paper: PMC8218521
Gene lists read by software from the paper's tables and supplementary files (Rummagene). Names were converted to human gene symbols, whatever the organism studied; row order is not kept.

Column: 12929_2021_Article_746.nxml--Gene_target
Caption: transporters by miRNAs have been associated with changes to glucose uptake and subsequent metabolism [**3**]  miRNA regulation in the glycan precursor synthesisSLC2A1SLC2A3SLC2A4SLC35B2SLC35B4SLC35F5SLC45A3HK1HK2GPIUAP1PMM2TSTA3CMAHP
Genes (13): SLC2A1 SLC2A3 GPI GFUS HK2 SLC35B4 SLC45A3 SLC35F5 SLC35B2 UAP1 HK1 SLC2A4 PMM2
